Paper: PMC8709578 (part 6 of 7)
Source: Rummagene, which extracts columns of genes from supplementary tables. Genes are given as human symbols even where the study used another organism, and not in the table's order.

Column: elife-69843-supp4.xlsx-ERα_ChIA-PET_reads-Gene_Name
Caption: a motif match of HSF1 (heat shock element [HSE]) and/or ERα (ERE) (Figure 5A; **Supplementary file 4**)  Lists of all HSF1 and ERα ChIP-seq peaks (E2 versus input) and ERα anchoring regions with annotation and information about the presence of ERE and HSE motifs in wild-type MCF7 cells
Genes (1655): A2M AACS ABAT ABCA12 ABCA3 ABCB8 ABCC11 ABCC3 ABCC6 ABHD11 ABHD12B ABHD2 ABTB2 ACAD8 ACE ACER3 ACKR2 ACKR3 ACOT4 ACP6 ACSM1 ACSM6 ACTL7B ACTL8 ACTN1 ACTN4 ADAM28 ADAMTS8 ADAMTSL3 ADAMTSL5 ADAP1 ADCY1 ADCY9 ADIPOR2 ADORA2A ADORA3 ADRA2A ADRB1 AFAP1L2 AFDN AFF3 AFF4 AGAP1 AGGF1 AGPAT3 AGR3 AK3 AKAP1 AKAP6 ALDH3B1 ALS2CL AMBP AMFR AMMECR1 AMOTL1 AMT AMZ1 ANKFY1 ANKRD2 ANKRD28 ANKRD29 ANKRD30BL ANKRD40 ANKRD46 ANKRD50 ANKRD55 ANO1 ANPEP ANXA2 ANXA9 AOPEP AP1B1 AP3B1 AP3D1 AP4E1 AP5Z1 APBB2 APOA4 APOA5 APOC3 ARAP1 ARAP3 ARC AREG ARFGEF1 ARFGEF2 ARHGAP22 ARHGAP35 ARHGAP42 ARHGEF10L ARHGEF18 ARHGEF26 ARID1B ARID5B ARK2C ARL14EP ARRB1 ARSG ARSJ ART4 ARVCF ASAP2 ASB13 ASCC1 ASCC2 ASCL1 ASPRV1 ATG16L2 ATIC ATL2 ATP11A ATP1A1 ATP2A2 ATP2B1 ATP6AP2 ATP6V1C2 ATP6V1G1 ATP8A2 ATP8B1 ATP9B ATPSCKMT ATRNL1 ATXN1 ATXN7 ATXN7L1 ATXN7L3B AXIN1 AZIN1 B3GALNT1 B3GNT6 B4GALNT2 B4GALNT3 BACE1 BAG3 BAMBI BANK1 BANP BARX2 BATF BCAR1 BCAR3 BCAS1 BCAS4 BCDIN3D BCL10 BCL11B BCL2 BCL6 BCL9 BCO1 BCR BDKRB1 BDKRB2 BDNF BHLHE41 BICD2 BLTP2 BLVRB BMERB1 BMP3 BMP7 BMPER BMPR1A BNIP2 BNIP5 BOD1 BOD1L2 BPIFB1 BRAF BRF2 BRI3 BRI3BP BRINP3 BRIP1 BSN BTD BUD13 BZW1 C10orf90 C11orf58 C11orf86 C12orf42 C14orf132 C19orf33 C1GALT1C1 C1QL1 C1QTNF1 C1QTNF6 C1QTNF8 C1orf162 C2orf80 C4orf33 C4orf51 C6orf132 C8orf88 C9orf57 CABLES1 CACNA1D CACNA1I CACNA2D3 CACNB2 CACNG1 CACNG4 CALCR CALML5 CALU CAMTA1 CAND1 CAP2 CAPN12 CAPN8 CAPS2 CAPZB CARM1 CARTPT CASKIN2 CASP7 CASTOR1 CASZ1 CATSPER3 CAV2 CBFA2T3 CBR4 CCDC170 CCDC185 CCDC198 CCDC3 CCDC47 CCDC6 CCDC70 CCDC83 CCDC88C CCN5 CCND1 CCNJL CCNL1 CCR6 CCR7 CCT8L2 CD160 CD180 CD22 CD276 CD44 CD47 CD9 CD93 CDC14C CDC42BPA CDC42EP4 CDCA7 CDH1 CDH17 CDH18 CDH26 CDH5 CDHR3 CDK1 CDK5RAP1 CDK5RAP2 CDKL4 CDKN2AIP CELA2A CELSR1 CELSR2 CEMIP2 CEP350 CER1 CETN1 CFAP20DC CFAP299 CHCT1 CHD5 CHD9 CHDH CHGA CHI3L1 CHPT1 CHRNA9 CHSY1 CILP2 CIMIP1 CIRBP CITED1 CITED4 CLASP2 CLCN4 CLDN24 CLDN4 CLEC2L CMSS1 CMTM6 CMTR1 CNKSR3 CNTN3 CNTNAP5 CNTROB COG7 COL12A1 COL16A1 COL18A1 COL21A1 COL22A1 COL27A1 COL28A1 COL5A1 COL5A2 COLEC12 COMP COMTD1 COPRS COPS8 COPS9 COX4I1 COX4I2 COX5A COX6C COX7A2L CPA6 CPB2 CPN2 CPQ CPT1A CPXM2 CRAMP1 CRIP3 CRISPLD2 CRKL CRTC1 CSAD CSGALNACT2 CSK CSMD1 CSRP1 CST7 CSTPP1 CTAG2 CTBP1 CTBP2 CTIF CTSD CTSK CTSL CUEDC1 CUX1 CWH43 CXCL12 CXCR4 CXXC5 CYB561 CYB5A CYFIP1 CYP1B1 CYP24A1 CYP3A5 CYP4F11 CYP4F2 CYP4F22 CYP4F8 CYP8B1 DAAM1 DAB2 DAB2IP DAD1 DAPK1 DAPK2 DAPL1 DBX1 DCAF10 DCAF4 DCAKD DCN DDX47 DDX60L DECR1 DEF6 DEGS2 DGKD DGKZ DHRS2 DHRS3 DICER1 DIP2C DIS3 DLC1 DLG5 DLX3 DLX4 DMRT2 DNAJA1 DNAJB12 DNAJB6 DNAJC1 DNAL1 DNASE1L1 DNMT3A DNPEP DOCK1 DOCK4 DOK5 DOK7 DOP1B DOT1L DPEP2 DPP4 DPP9 DRC11 DTNBP1 DUSP4 DUSP6 DYNC2I2 DYNC2LI1 DYNLRB2 DYRK1A DYSF E2F6 EARS2 EBAG9 ECE1 ECH1 EDF1 EDN1 EDN2 EEIG1 EEPD1 EFCAB10 EFHD2 EFNA5 EFR3A EFR3B EGFL6 EGR3 ELAPOR1 ELF1 ELF3 ELL ELN ELOVL2 EMC3 ENDOV ENPP2 ENTPD3 ENTREP1 EPB41L1 EPC2 EPHA8 EPS15 EPS15L1 EPS8 EREG ERG28 ERICH1 ERN1 ESR1 ESR2 ESRP2 EVL EXO1 EXOC6 EZR F8 FABP3 FABP6 FAM124B FAM13C FAM170A FAM174A FAM174B FAM178B FAM184B FAM241A FAM3B FAM53A FAM9B FAM9C FASN FAT1 FAT4 FAXDC2 FBLN5 FBP1 FBXO32 FBXO34 FBXW4 FCMR FCN2 FECH FEM1A FERMT2 FFAR4 FGD2 FGD3 FGF10 FGF18 FGF19 FGF3 FGFBP2 FGFR2 FGFR3 FHIT FHL1 FHL2 FIGN FILIP1L FKBP4 FLNA FLNB FLVCR2 FLYWCH1 FMN1 FOS FOSL2 FOXA1 FOXC1 FOXK1 FOXK2 FOXN1 FOXO3 FOXP1 FREM1 FREM2 FSHR FST FTO FUT9 FXYD4 FXYD6 FYB2 FZD7 GAB2 GADD45B GALNT4 GALNT5 GAMT GAP43 GAPVD1 GAS6 GAS7 GATA3 GATA4 GATA5 GATA6 GATD3 GCA GCLC GCM1 GDF15 GET4 GFAP GFRA1 GFRA2 GGA2 GHRH GINS3 GJA4 GJA5 GLS GMDS GNAQ GNG4 GNG7 GNL3L GNPNAT1 GOLPH3 GP2 GPATCH2 GPATCH2L GPC6 GPR135 GPR139 GPR26 GPR31 GPR37L1 GPR39 GPR52 GPR65 GPR68 GPRC5A GPRC5B GPRIN1 GRAMD1A GREB1 GREB1L GRHL2 GRIA1 GRIA3 GRID2 GSE1 GSG1 GSG1L GSK3B GTF2A1 GTPBP4 GUCA2A GUCA2B GUCD1 GZF1 H1-8 HAAO HABP2 HAPSTR1 HAUS1 HCK HDDC2 HECTD2 HEG1 HERPUD1 HES1 HEY2 HFM1 HGH1 HIP1R HIPK2 HIVEP3 HK1 HK2 HKDC1 HMGB4 HNF4G HNRNPD HOGA1 HOMER2 HORMAD2 HOXC10 HOXC13 HPGD HPN HS6ST1 HSD17B2 HSP90AB1 HSPA4 HSPB8 HTRA4 HYDIN IBTK ICAM2 ICOS ICOSLG IER3 IER5 IER5L IFT140 IGFBP1 IGFBP3 IGFBP4 IGHMBP2 IGLL5 IGSF5 IGSF9B IKBKG IL10 IL10RA IL12A IL17B IL19 IL20 IL24 IL6ST INHBB INPP4B INPP5A INPP5F INS INSC INSYN1 INTS7 INTU IP6K3 IPCEF1 IPPK IQGAP2 IRF2BP2 IRF8 IRS2 IRX1 IRX3 ISYNA1 ITGB2 ITGB5 ITIH6 ITPK1 IVD JADE1 JAK1 JAK2 JAKMIP1 JARID2 JPH2 JUND JUP KAT6B KAZN KBTBD12 KCNAB2 KCNC1 KCNC2 KCND2 KCND3 KCNH7 KCNJ11 KCNJ2 KCNJ6 KCNK17 KCNK6 KCNMA1 KCNQ1 KCNQ5 KCNU1 KCTD12 KCTD3 KCTD6 KDF1 KDM4B KDR KEAP1 KIAA0232 KICS2 KIF13B KIF21A KIF21B KIF26A KIF4B KIT KITLG KL KLC1 KLF10 KLF11 KLF16 KLF4 KLF7 KLF9 KLHDC7A KLHL14 KLHL34 KLHL4 KLHL8 KLK12 KLK13 KLK14 KLK6 KNSTRN KRR1 KRT13 KRT18 KRT19 KRT24 KRT37 KRT8 KRT80 KRT83 KRT84 KRT85 KRTAP5-6 KRTAP5-7 LAIR2 LAMA3 LAMB3 LAMC1 LAMC2 LAPTM4A LAPTM4B LARP4B LASP1 LDB3 LDLRAD4 LEKR1 LETM1 LGALS2 LGR6 LGSN LHX4 LLGL2 LMAN1L LMNTD1 LMX1B LONP2 LONRF2 LOXL1 LOXL4 LPAR2 LPCAT1 LPP LRBA LRFN5 LRRC1 LRRC18 LRRC58 LRRN1 LRRN2 LRTM2 LSM3 LSM6 LTBP1 LUC7L2 LYPD1 LYPD6 LYPD6B LYRM1 LYRM9 LYZL1 LYZL2 MACF1 MACROH2A1 MACROH2A2 MAD1L1 MAF MAFB MAG MAGEB17 MAL MALRD1 MAML3 MAMLD1 MANBAL MANEA MAP2K5 MAP2K7 MAP3K14 MAP3K7CL MAP3K8 MAP4K3 MAP6D1 MAP7 MAPK13 MAPKAP1 MAPKAPK2 MARCHF10 MARCKSL1 MAT1A MATCAP2 MAX MBOAT1 MBP MBTPS1 MCCC2 MCF2L MCFD2 MCHR1 MCRIP2 MDM4 ME3 MEAK7 MECOM MED13 MED13L MED9 MEGF9 MESP1 MESP2 METRNL MGAT3 MGMT MGP MGST2 MICAL2 MICAL3 MICALL1 MICOS10 MICU2 MIDEAS MINDY1 MIPOL1 MISP MLLT10 MLN MLPH MLXIP MLYCD MMAA MMP17 MOAP1 MOB2 MOCS2 MPHOSPH6 MPPED1 MPPED2 MPRIP MREG MRFAP1 MRGPRD MROH8 MRPL13 MRPL14 MRPL35 MRPS10 MRPS18A MRPS23 MRPS33 MSI2 MSLN MSMB MSRB2 MT1A MT1M MTMR12 MTURN MUC1 MYB MYBBP1A MYBPC1 MYBPH MYEOV MYH15 MYL10 MYL9 MYLK MYO10 MYO15B MYO3B MYOF MYOG MYOT MYZAP N4BP2 N4BP3 NAALADL2 NAB1 NAB2 NACA2 NADSYN1 NAIF1 NARS2 NAT9 NAV1 NAV2 NBPF1 NBPF3 NCAM2 NCF2 NCKAP5 NCKAP5L NCMAP NCOA1 NCOA4 NCOR2 NDRG4 NDST2 NEB NECAB1 NEFH NEIL2 NFASC NFATC2 NFIB NFKBIA NFX1 NHERF1 NHLRC2 NHS NHSL1 NIBAN2 NINJ2 NIPAL1 NKAIN1 NMD3 NMUR2 NNMT NOCT NOL11 NOS2 NOXRED1 NPC1 NPIPA7 NPTX2 NR0B2 NR2F2 NR5A2 NR6A1 NRCAM NRIP1 NRXN3 NT5C2 NTAQ1 NTM NTMT1 NTNG1 NTRK2 NUCB2 NXNL2 NXT1 NYAP2 OAT OAZ2 OCA2 OCIAD1 ODF1 OLFML3 ONECUT1 OPA1 OPA3 OPHN1 OPN4 OPRM1 OR10A7 OR10H4 OR13H1 OR6B3 ORAI2 OSGIN1 OSTF1 OTOS OXR1 P2RX4 P2RX7 P2RY2 PABPC1 PADI3 PADI4 PAGE5 PAK4 PALLD PAPOLA PARD3B PARD6B PARM1 PBX4 PCBP3 PCDH1 PCDH18 PCNX1 PCYT1A PDCD6IP PDE1A PDE4C PDE4DIP PDE8B PDGFB PDHB PDIA2 PDIA6 PDLIM1 PDLIM3 PDLIM4 PDLIM5 PDP1 PDS5A PDXDC1 PDZK1 PEX14 PFDN4 PGCKA1 PGF PGLYRP2 PGR PGS1 PHPT1 PHYHIPL PID1 PIEZO2 PIGR PIK3C3 PIM1 PIMREG PIP4K2A PITPNC1 PITPNM2 PKD2L2 PKDCC PKIB PKN2 PKP1 PKP4 PLA2G4D PLA2G4E PLAC1 PLCD3 PLCG1 PLCL2 PLCZ1 PLEK2 PLEKHA2 PLEKHA7 PLEKHF2 PLEKHG6 PLEKHH1 PLGRKT PLXNA1 PLXNA2 PLXNA4 PMAIP1 PML PODXL POFUT3 POMGNT2 POMT2 POU1F1 POU3F4 PPARG PPARGC1B PPFIA1 PPL PPP1R12B PPP1R1C PPP1R3B PPP2R2C PPP6C PRAG1 PRCC PRDM1 PRDM6 PRDM9 PRELID2 PREP PREX1 PRG4 PRICKLE2 PRKACB PRKAG2 PRKAR1A PRKCD PRKCE PRLH PRMT7 PRPF40B PRR16 PRR23E PRR5 PRRT3 PRSS23 PRSS27 PRXL2A PSD4 PSG8 PSG9 PSMA6 PSMC1 PTEN PTGES PTGIS PTMA PTP4A1 PTP4A2 PTPN1 PTPN23 PTPRG PTPRK PTPRO PUM2 PXDC1 PXDN PYGL QKI QSOX1 QTGAL RAB11FIP3 RAB11FIP4 RAB30 RAB31 RAB35 RAB36 RAB37 RAB38 RAB40C RAB44 RABGAP1L RAD23B RAD51B RAI14 RAMP3 RAP1A RAP1GAP RAPGEFL1 RARA RASD1 RASEF RASGRP1 RASSF3 RBCK1 RBM24 RBM33 RBM43 RBM47 RCBTB1 RCL1 RD3 REC114 REEP1 REEP3 REN RERE RERG RET RETREG1 REV1 RFT1 RFTN1 RGS12 RGS9 RHCG RHO RHOB RHOBTB1 RHOBTB3 RHOD RHOF RIMS2 RIN2 RIPK2 RIPK4 RIPOR3 RNF139 RNF144A RNF32 RPEL1 RPL38 RPRD1B RPRM RPS27A RPS6KA3 RPS6KL1 RRBP1 RREB1 RSKR RTL6 RTL9 RTN4 RTN4IP1 RUNX1 RXRA S100G S100P SALL3 SARDH SASH1 SAYSD1 SBNO2 SCAMP4 SCAP SCARB1 SCGB3A1 SCN8A SCNN1A SCNN1B SCOC SDC1 SDC4 SDK1 SDK2 SDR42E1 SEC14L5 SEC16B SEC61A1 SELENOP SEMA3C SEMA3D SEMA6D SEPTIN9 SERGEF SERPINA1 SERPINA6 SERPINF1 SERPINF2 SETBP1 SFMBT1 SGCA SGK3 SGMS1 SGSM1 SH2B2 SH2D2A SH3BGR SH3BP4 SH3BP5 SH3RF2 SHANK2 SHQ1 SHROOM1 SIAH2 SIDT2 SIGLEC15 SIM1 SINHCAF SKIL SLC10A3 SLC13A2 SLC13A5 SLC14A2 SLC15A1 SLC16A7 SLC19A1 SLC19A2 SLC1A1 SLC1A2 SLC1A4 SLC1A5 SLC22A15 SLC22A4 SLC24A3 SLC25A24 SLC25A36 SLC25A39 SLC25A42 SLC25A45 SLC26A1 SLC28A3 SLC29A1 SLC2A1 SLC2A8 SLC30A1 SLC35D4 SLC35F6 SLC37A1 SLC38A1 SLC38A4 SLC39A8 SLC40A1 SLC41A2 SLC47A2 SLC4A10 SLC4A2 SLC60A1 SLC6A6 SLC7A13 SLC7A2 SLC7A5 SLC7A6 SLC9A2 SLC9A6 SLF2 SMAD3 SMAD7 SMARCE1 SMCO3 SMIM15 SMIM18 SMIM21 SMIM23 SMIM30 SMOC2 SMOX SMPD3 SMS SMTNL2 SMU1 SMYD5 SNAI1 SNAP29 SNCAIP SNRK SNTB1 SNX10 SNX24 SNX29 SOCS1 SORBS2 SOS1 SOWAHC SP3 SPATA12 SPATA2 SPATA31D1 SPATA9 SPATS2L SPECC1L SPIN1 SPINK13 SPINK4 SPINK6 SPINK7 SPOCD1 SPOPL SPPL2A SPRED2 SPTB SPTBN2 SPTBN4 SPTSSB SREBF1 SRGAP1 SRPK2 SRRM1 SRSF10 SSPN SSR3 ST3GAL4 ST8SIA6 STARD13 STAT6 STC1 STC2 STH STK11 STK24 STK32C STK33 STN1 STOML3 STRADA SUGP2 SULF2 SULT2B1 SUMF1 SUMO4 SUN1 SUSD1 SVEP1 SVIL SYBU SYNDIG1 SYNE2 SYNE3 SYNJ2 SYPL1 SYT1 SYT12 SYT4 SYT6 SYT8 SYTL2 SYTL3 SYTL4 TAC1 TAC4 TAF1C TAF8 TANC1 TANGO2 TANK TARS1 TAS2R5 TASOR2 TATDN1 TBC1D10A TBC1D16 TBC1D20 TBC1D23 TBC1D4 TBC1D9 TBCA TBKBP1 TBL1X TBX3 TBX4 TCF7L1 TCIRG1 TDRD9 TEAD1 TENM3 TENT5C TET2 TEX14 TEX36 TFAP2C TFCP2L1 TFF1 TFF2 TFF3 TGFA TGIF2 TGM2 TH THADA THBS1 THOC5 THSD4 THUMPD1 THYN1 TIAM1 TIFA TIMCC TIPARP TJAP1 TKTL2 TLE1 TLE3 TLR5 TMCC1 TMED8 TMEM120B TMEM130 TMEM160 TMEM164 TMEM18 TMEM186 TMEM229B TMEM233 TMEM270 TMEM38B TMEM45B TMEM64 TMEM9 TMEM92 TMIGD3 TMPRSS11A TMPRSS11F TMPRSS13 TMPRSS2 TMPRSS3 TMPRSS4 TMSB4X TMTC2 TNNT2 TNS1 TNS3 TNS4 TOB1 TOP6BL TOR1AIP1 TOR1AIP2 TP63 TPBG TPD52L1 TPM1 TPRG1 TRABD2B TRAPPC9 TRERF1 TRIM37 TRIM46 TRIM55 TRIP12 TRMT10B TRMU TRPM7 TRPS1 TSEN2 TSKU TSN TSNARE1 TSPAN12 TSPAN14 TSPAN15 TSPAN32 TSPAN5 TSPYL5 TTC16 TTC39A TTC39B TTC6 TTC7B TTLL11 TTLL12 TUBA8 TUBB8 TUBGCP3 TXNDC2 TYSND1 UBALD1 UBE2I UBE2QL1 UBE2T UBE3C UBTF UGT1A6 UGT8 UHRF1 ULK1 ULK3 UMODL1 UNC119 UNC5A UNG UNKL UPF1 UPP2 UQCC2 UQCR10 USF2 USP25 USP31 USP32 USP35 USP38 USP40 USP43 USP50 UST UVRAG VAMP3 VASH1 VASN VASP VAV2 VAV3 VCAN VCL VEGFA VEPH1 VLDLR VPS13C VPS26C VPS37A VTCN1 VWA2 VWA5B1 VWC2L VWF VXN WASHC5 WDFY3 WDPCP WDR35 WDR45B WDR64 WDR72 WDR81 WDR90 WFIKKN2 WFS1 WHRN WIPF1 WSB1 WT1 WWC1 WWC3 WWOX WWP1 XBP1 XKR7 XRCC2 XRCC3 XYLT1 XYLT2 YTHDF1 YWHAZ ZBTB20 ZBTB40 ZC3H18 ZC3H4 ZDHHC14 ZDHHC20 ZDHHC22 ZER1 ZFHX3 ZFP36L1 ZFYVE21 ZHX2 ZIC3 ZMIZ1 ZMYM2 ZMYM5 ZMYND11 ZMYND8 ZNF107 ZNF138 ZNF185 ZNF217 ZNF273 ZNF281 ZNF346 ZNF385B ZNF462 ZNF608 ZNF609 ZNF648 ZNF703 ZNF750 ZNF79 ZNF827 ZNRF1 ZPLD1 ZSCAN20 ZSWIM6 ZWINT

Column: elife-69843-supp4.xlsx-HSF1_ChIP-seq_peaks-Gene_Name
Genes (2360): AAAS AAGAB AANAT ABCA4 ABCA8 ABCB4 ABCB9 ABCC1 ABCC4 ABCC5 ABCD4 ABHD11 ABHD2 ABHD3 ABHD5 ABL1 ABLIM1 ABT1 ABTB2 ACACB ACER2 ACIN1 ACOT7 ACSF3 ACSL3 ACSM2A ACSM2B ACTL7B ACTL8 ACTR10 ACTR3 ACTR3C ADA2 ADAMTSL3 ADAP1 ADARB1 ADAT1 ADCY5 ADCY7 ADCY9 ADGRD1 ADGRE5 ADGRF4 ADGRG1 ADGRL1 ADGRV1 ADISSP ADNP ADORA2B ADORA3 ADPGK ADPRS ADRA2C ADRM1 AFF4 AGAP3 AGBL5 AGFG1 AHNAK AHSA1 AIMP2 AJUBA AKAP1 AKAP8L AKAP9 AKR1C8 AKR7L ALDH1A3 ALDH3B1 ALDH3B2 ALDOA ALG10B ALG1L2 ALG3 ALG5 ALK ALOXE3 ALPP AMBRA1 AMFR AMZ1 AMZ2 ANAPC2 ANAPC5 ANG ANGEL1 ANKAR ANKRD2 ANKRD39 ANKRD40 ANKRD46 ANKRD55 ANKRD60 ANO4 ANO6 ANP32B ANTKMT ANXA1 ANXA4 ANXA9 AOPEP AP1G1 AP4E1 AP5S1 APBB2 APCDD1L APH1A APRT ARAF ARAP1 ARFGAP1 ARFGEF1 ARFGEF2 ARHGAP18 ARHGAP24 ARHGAP27 ARHGAP31 ARHGAP39 ARHGEF1 ARHGEF10L ARHGEF16 ARHGEF26 ARID1A ARID1B ARID2 ARID3B ARIH1 ARL11 ARL14EP ARL17A ARL4A ARL4C ARL8A ARL8B ARMC12 ARMC3 ARMCX4 ARPC1A ARPP19 ARRB1 ARRDC3 ARSG ASAP3 ASB13 ASB6 ASB9 ASCL2 ASPSCR1 ASS1 ASTN2 ATAD2 ATF1 ATF3 ATF6 ATF7 ATF7IP ATF7IP2 ATG101 ATG13 ATL3 ATP11B ATP1A1 ATP2C1 ATP5F1E ATP5MJ ATP6V1G1 ATP9A ATXN1 ATXN2 ATXN2L ATXN7 ATXN7L2 ATXN7L3B AURKAIP1 AUTS2 AXIN1 AXIN2 AZI2 AZIN1 AZIN2 B3GALNT1 B4GALT7 B4GAT1 BAG2 BAG3 BAHCC1 BAHD1 BAIAP3 BANF2 BANP BARX1 BASP1 BAZ2A BBS1 BCAP31 BCAR1 BCAS4 BCL10 BCL11B BCL2L1 BCL2L12 BCO1 BCO2 BFAR BFSP1 BGN BHLHA15 BHLHA9 BIN1 BMF BMP4 BMS1 BNIP1 BNIP3 BOD1 BPTF BRCA2 BRD1 BRD3OS BRF1 BRPF1 BRWD1 BST2 BSX BTBD2 BTBD9 BTRC BUD13 C14orf180 C15orf40 C16orf95 C17orf67 C17orf75 C19orf25 C19orf84 C1QBP C1orf21 C20orf204 C5orf22 C7orf33 C9orf43 CA12 CAB39 CABLES1 CABLES2 CACNA1E CACNA1H CACNG1 CACNG4 CACYBP CADM1 CALM1 CALM2 CALML5 CAMK1D CAMK2D CAMTA1 CANT1 CANX CAP2 CAPN12 CAPZA2 CARD14 CARHSP1 CARTPT CASKIN2 CASP7 CASQ2 CASTOR1 CAV2 CBFA2T3 CBS CBX3 CCDC102A CCDC117 CCDC12 CCDC138 CCDC182 CCDC185 CCDC40 CCDC47 CCDC74A CCDC85C CCDC86 CCDC88C CCDC9 CCDC93 CCDC97 CCL24 CCNC CCND1 CCND3 CCNG1 CCNL1 CCT3 CCT4 CCT5 CCT6A CCT7 CCT8 CCZ1B CD180 CD276 CD2BP2 CD44 CD46 CD47 CD55 CD9 CD99L2 CDC42BPB CDC42EP4 CDC50B CDC6 CDCA7L CDH1 CDH18 CDH26 CDH3 CDH4 CDHR3 CDK12 CDK2AP1 CDK3 CDK5RAP1 CDKL4 CDKN3 CDYL2 CEBPB CELSR1 CELSR2 CENPA CENPP CEP15 CEP350 CEP95 CERS2 CFAP43 CFAP74 CFAP77 CFAP91 CFDP1 CFTR CGA CGAS CGGBP1 CHCHD10 CHD3 CHD6 CHGA CHLSN CHN2 CHORDC1 CHP1 CHRD CHRNA2 CHRNA5 CHRNA9 CHRNB2 CHST15 CHST6 CHSY1 CIAO3 CIB1 CIB3 CIC CIITA CIMIP1 CIPC CIROZ CITED2 CITED4 CIZ1 CKS1B CKS2 CLDN10 CLDN2 CLDN3 CLEC18B CLIC5 CLK3 CLMN CLMP CLN3 CLN8 CLPB CLPTM1 CLPTM1L CLSTN1 CLTC CLU CMBL CMIP CNIH1 CNNM1 CNNM4 CNOT6 CNOT8 CNST COBL COBLL1 COL1A1 COL5A1 COLEC10 COMMD2 COMMD5 COPS4 COPS7A COPS7B COPS8 COQ4 COQ5 CORO1A CORO2A COX16 COX19 COX4I2 COX6C COX7A2 CPA2 CPAMD8 CPB2 CPNE5 CPPED1 CPSF1 CPT1A CR1 CR1L CRAMP1 CRAT CRBN CREB3 CREBBP CREBZF CRHR1 CRISPLD2 CROCC CROT CRY1 CSAD CSDE1 CSF1 CSNK1A1 CSRP2 CST5 CST6 CSTF1 CSTF2T CSTPP1 CT45A7 CTBP2 CTCF CTCFL CTDSP2 CTNNA1 CTNNA3 CTNNB1 CTNNBIP1 CTNNBL1 CTNND2 CTSD CTSH CTSZ CTTN CTU2 CUEDC1 CUX1 CXCL13 CXCL17 CXCR4 CXCR5 CYB561 CYB5B CYP11A1 CYP1A1 CYP27C1 CYP2D7 CYREN CYRIA CYRIB DAAM1 DAB2IP DAD1 DAGLA DAND5 DAPK1 DAPK3 DAPL1 DAZAP2 DCAF10 DCAF5 DCAF7 DCDC1 DCLRE1B DCP1A DCPH1 DCTN5 DDIT4 DDX1 DDX59 DEDD2 DEF8 DEFB123 DENND1A DENND1B DENND2D DGKE DGKH DHCR24 DHRS13 DHRS2 DHRS4 DHX33 DHX34 DHX37 DHX40 DICER1 DIDO1 DIP2C DIXDC1 DLG2 DLST DLX4 DMAP1 DMP1 DMRT3 DNAH11 DNAH2 DNAJA1 DNAJA4 DNAJB1 DNAJB12 DNAJB2 DNAJB4 DNAJB6 DNAJC11 DNAJC15 DNAJC2 DNAJC25 DNAJC7 DNAL4 DNMT3B DOK7 DPF1 DPH7 DPP9 DPY19L4 DRAP1 DRG2 DSP DSTYK DTWD1 DTX2 DTX4 DUS1L DUSP1 DUSP4 DYNC1I1 DYNC1I2 DYNC2LI1 DYNLL1 DYNLL2 DYNLT2 DYRK2 E2F3 E2F5 E2F6 EAPP EARS2 EBLN2 EDC4 EDF1 EDN1 EDN3 EEF1AKMT2 EEF2K EEFSEC EEIG1 EFCAB13 EFEMP1 EFHD1 EFNA1 EFNA5 EGFL6 EGFL7 EGR1 EGR3 EIF1AD EIF2AK2 EIF2B3 EIF2B5 EIF2D EIF3C EIF3E EIF3G EIF3H EIF4A2 EIF5 EIF5B ELF3 ELK3 ELL ELOVL5 EMC3 EMP2 EMSY EMX1 EN1 ENG ENGASE EOLA1 EOLA2 EPB41L4B EPCAM EPCIP EPHB3 EPHB4 EPHX1 EPN3 EPPK1 EPS15 EPS15L1 EPS8L3 ERAP1 ERG28 ERH ERICH2 ERLIN1 ERRFI1 ESR1 ETV2 EVL EWSR1 EXD2 EXD3 EXOC2 EXOSC8 EYA2 F3 FA2H FAAP20 FAAP24 FABP2 FABP6 FADD FAF2 FAIM FAM107A FAM117A FAM133B FAM156B FAM167A FAM168A FAM171B FAM174B FAM178B FAM217B FAM3C FAM47E FAM53A FAM9C FANCD2 FANCI FASN FBXL12 FBXL14 FBXO11 FBXO15 FBXO31 FBXO47 FBXO7 FBXW10B FBXW11 FBXW5 FBXW9 FCGR1A FCGR2A FCN2 FEM1B FERRY3 FGF19 FGF3 FGFR1 FIBCD1 FIGN FITM2 FKBP1A FKBP4 FLNB FLRT1 FLT1 FLVCR2 FNBP1 FOSL2 FOXC1 FOXJ1 FOXK1 FOXK2 FOXN2 FOXN3 FOXN4 FOXO3 FRA10AC1 FRG2 FRMD1 FRMD8 FRS2 FSCB FTCD FTH1 FTL FUT1 FUT5 FXR1 FXYD2 FZD1 FZD7 GABPB1 GABPB2 GADD45B GADD45G GAL GALK2 GAPVD1 GARIN2 GARIN5A GARNL3 GAS7 GASK1B GATA3 GATA4 GATA5 GATAD1 GATAD2A GBA1 GBA3 GBE1 GCFC2 GCGR GCLC GCNT1 GDI1 GDNF GEMIN5 GEMIN6 GEMIN7 GET4 GFPT2 GGTA1 GHSR GID8 GKAP1 GLI3 GLRA3 GLS GM2A GMFB GML GNA12 GNA13 GNA14 GNAS GNB2 GNB4 GNG7 GNRH1 GOLGA3 GOLGA4 GOLGA6A GOLM2 GOLPH3L GORASP2 GPAT3 GPBP1 GPC4 GPC6 GPHRA GPR137 GPR139 GPR151 GPR22 GPR26 GPR37L1 GPR6 GPR68 GPRASP2 GPRC5A GRAMD1A GRAMD2B GRAP GRAPL GRB2 GREB1 GRHL2 GRID1 GRK2 GRTP1 GRXCR2 GSDME GSE1 GSG1 GSK3A GSK3B GSPT1 GSTA4 GSTA5 GSTZ1 GTF2H2C GTF2H4 GTF2I GTF2IRD1 GTF3C3 GTF3C4 GTF3C5 GTPBP4 H2AC18 H2AC21 H3-3B H3C14 H3C15 H4C14 HAAO HACD3 HAND1 HAO2 HAUS7 HBA2 HDDC3 HDGF HDGFL3 HELZ2 HENMT1 HEPHL1 HERC4 HES1 HEXD HEXIM2 HFM1 HGFAC HIBCH HIGD2A HIKESHI HJURP HJV HLA-A HLA-C HLTF HMG20A HMGB1 HMGN1 HMGN4 HMGXB3 HMOX1 HMX1 HNMT HNRNPD HNRNPF HNRNPH3 HNRNPU HNRNPUL1 HOMER3 HOPX HOXA4 HPCAL1 HPRT1 HS3ST6 HSBP1 HSBP1L1 HSF2BP HSP90AA1 HSP90AB1 HSPA1B HSPA1L HSPA4 HSPA4L HSPA6 HSPA8 HSPA9 HSPB1 HSPB8 HSPD1 HSPE1-MOB4 HSPH1 HTR2A HYPK ICOS ICOSLG IDH2 IDH3A IDS IER5 IER5L IFT56 IFTAP IGDCC3 IGF1R IGF2BP1 IGFALS IGFBP4 IGHMBP2 IKBKE IKZF5 IL17D IL37 IL6R ILF2 ILRUN INAVA INCA1 INHBA INHBB INO80B INO80C INO80D INO80E INPP4A INPP4B INSIG1 INTS12 INTS14 INTS4 INTS5 IP6K3 IPO13 IPO4 IPPK IQCJ IQCK IQSEC1 IQSEC3 IRAK2 IRF2BP2 IRF2BPL IRF8 IST1 ISY1 ITGAD ITGB1BP1 ITGB3BP ITGB4 ITPK1 ITPRID2 ITPRIPL2 JARID2 JMJD6 JPH2 JPH3 JPH4 JRK JUN JUP KANK1 KANSL1L KANSL3 KAT2A KAT2B KATNBL1 KAZALD1 KAZN KBTBD4 KCNJ15 KCNJ3 KCNK10 KCNK5 KCNQ2 KCNS2 KCNV1 KCTD10 KCTD15 KCTD21 KCTD6 KDELR1 KDF1 KDM1A KDM3A KDM3B KDM4B KDM4C KDM5B KDM6B KDM8 KDSR KHDRBS1 KHK KIAA0232 KIAA0586 KIAA1958 KICS2 KIF13A KIF14 KIF1A KIF21A KIF22 KIT KITLG KL KLC1 KLC2 KLF10 KLF15 KLF4 KLF6 KLHDC10 KLHDC2 KLHDC4 KLHDC7A KLHDC9 KLHL12 KLHL18 KLHL20 KLHL25 KLHL26 KLHL27 KLHL35 KLHL36 KLLN KMT2A KMT2D KMT5B KNOP1 KPNA2 KPNA7 KRR1 KRT18 KRT24 KRT37 KRT74 KRT76 KRT8 KRT80 KRTAP5-7 KSR1 KSR2 KYNU LAMA3 LAMA5 LAMTOR2 LAMTOR5 LAP3 LAPTM4A LAPTM5 LCMT1 LDB3 LDHD LDLR LEMD3 LENEP LFNG LGALS3BP LGALS7 LGR4 LGR6 LHX4 LIAS LIMD2 LINGO1 LITAF LLGL2 LMAN1 LMAN1L LMAN2 LMAN2L LMBRD1 LMNB2 LMTK2 LMX1B LNPEP LOC389831 LOXL1 LPCAT2 LPP LRATD2 LRFN2 LRFN4 LRIF1 LRIG3 LRMDA LRP12 LRP3 LRP5 LRP6 LRPPRC LRRC14B LRRC37A3 LRRC59 LRRC74A LRRFIP1 LRRK1 LRRN2 LSG1 LSM11 LSM14A LSM14B LSM4 LSM5 LTBP1 LTBP4 LYPD6B LYRM1 LYSMD1 LYZL1 M6PR MAB21L3 MACROH2A2 MAD1L1 MADD MAF MAGEB17 MAGIX MALRD1 MAN2C1 MAP1LC3B MAP3K14 MAP3K20 MAP3K3 MAP3K8 MAP4K4 MAPK13 MAPK14 MAPK1IP1L MAPK9 MAPKAP1 MAPKAPK5 MARCHF10 MAST4 MAT2A MATCAP2 MB21D2 MBL2 MBNL1 MBNL2 MBOAT2 MBOAT7 MBP MCM7 MDM4 ME1 MEAK7 MECOM MED13 MED23 MEF2A MEOX1 MESP1 MESP2 METRNL METTL15 METTL16 METTL18 METTL21A METTL25 METTL27 METTL2A METTL5 METTL8 METTL9 MEX3B MFSD1 MGA MGAT4A MGAT5 MGLL MGRN1 MGST2 MICA MICALL2 MICB MID1 MID2 MIDEAS MINAR1 MINPP1 MIS18BP1 MISO1 MKKS MKNK2 MKRN1 MKRN2 MLANA MLH1 MLPH MLXIP MMEL1 MMP17 MOCS2 MORC4 MORF4L1 MORF4L2 MPDZ MPHOSPH10 MPLKIP MPP7 MPRIP MPZL1 MPZL2 MRC2 MREG MRFAP1 MRGPRD MRM3 MRPL1 MRPL12 MRPL16 MRPL24 MRPL3 MRPL44 MRPL45 MRPL48 MRPL53 MRPL58 MRPS10 MRPS18C MRPS23 MRPS25 MRPS31 MRPS33 MRPS34 MSI2 MTBP MTCH1 MTDH MTERF2 MTERF4 MTF1 MTF2 MTFR1 MTHFD1 MTHFD1L MTHFD2L MTIF2 MTIF3 MTSS2 MUC1 MUC2 MUC5AC MUC6 MX1 MYBL1 MYBPC1 MYC MYEOV MYL12A MYL6B MYO15B MYO5C MYO6 MYOF N4BP2L2 N4BP3 NAA16 NAA20 NAA25 NAALADL2 NADK NAIF1 NANOS3 NANS NAP1L1 NAPEPLD NAT9 NBL1 NBN NBPF1 NBPF10 NBPF11 NBPF12 NBPF14 NBPF15 NBPF20 NBPF3 NBPF4 NBPF9 NCAM2 NCBP3 NCF4 NCK2 NCKAP5 NCMAP NCOR2 NDP NDRG1 NDUFA10 NDUFA12 NDUFAF6 NDUFC2-KCTD14 NDUFS7 NECTIN3 NEIL2 NELFB NELFCD NELL2 NEMF NET1 NFATC4 NFE2L1 NFKBID NFKBIZ NHEJ1 NIBAN2 NINL NIPBL NKAP NKRF NKX2-8 NMD3 NME1 NME2 NMNAT1 NOL11 NOP53 NOP58 NOSIP NOTCH2 NOTCH3 NOXRED1 NPAS3 NPAS4 NPEPL1 NPEPPS NPL NPLOC4 NPTN NPTX1 NR1H2 NR1H3 NR2F2 NR4A1 NR4A3 NR6A1 NRARP NRCAM NRDE2 NRIP1 NRXN2 NRXN3 NSA2 NSD1 NSFL1C NSG2 NSUN4 NT5C NTAN1 NTAQ1 NTMT1 NTN4 NTN5 NTNG2 NTRK3 NTSR2 NUAK2 NUBPL NUCKS1 NUDC NUDCD1 NUDT8 NUDT9 NUFIP1 NUP107 NUP88 NUTF2 NXN NXT2 NYAP2 NYX OAZ1 OBP2B OCIAD1 OCLN ODAD4 ODF1 ODR4 OLFM1 OPA1 OPA3 OPRK1 OR1F1 OR4B1 OR4F16 OR4F21 OR4F29 OR4M2 OR6B3 OR6S1 ORC3 OSBPL10 OSBPL2 OSGIN1 OSR2 OTOR OTUD7B OTULIN OXER1 OXNAD1 OXR1 P2RX2 P2RX4 P2RY2 P2RY6 P4HA2 PABPC1 PACS1 PADI3 PAFAH2 PALLD PALM2AKAP2 PAPOLA PAPSS2 PARD3 PARK7 PARP12 PARP14 PAX9 PBX4 PCBD1 PCBD2 PCBP2 PCGF3 PCK1 PCTP PCYT1A PDCD1 PDCD2 PDCD6IP PDE3A PDE4D PDE4DIP PDE6G PDE8A PDE8B PDE9A PDGFA PDHA2 PDP1 PDPR PDXK PDZD2 PDZK1 PEDS1-UBE2V1 PERM1 PET117 PEX13 PEX3 PFDN5 PGAM5 PGBD2 PGK1 PGPEP1 PGPEP1L PGS1 PHACTR1 PHACTR3 PHB1 PHC3 PHETA1 PHF21A PHF8 PHIP PHLDA3 PHLPP1 PHPT1 PHYHD1 PIAS3 PID1 PIERCE1 PIEZO1 PIGL PIGY PIK3R1 PIM1 PIP4K2A PIP5KL1 PITPNC1 PKIA PKM PKNOX1 PKP1 PLA2G1B PLA2G3 PLAC1 PLAC8L1 PLAGL1 PLAGL2 PLCB1 PLCB4 PLCG1 PLCXD3 PLD1 PLEKHA4 PLEKHA6 PLEKHG1 PLEKHG4B PLEKHG6 PLOD1 PLOD2 PLPP7 PLS1 PLXNA1 PLXNC1 PMEPA1 PMP22 PMS2 PMVK PNLDC1 PNPLA1 PNPLA7 PODNL1 PODXL POFUT3 POGZ POLG POLG2 POLQ POLR1F POLR2J POLR2J3 POLR3A POLR3C POLR3E POLR3GL POLRMT POM121 POM121C POM121L2 POMC POMT1 POMZP3 POR POT1 POTEE POTEF POU1F1 PPIAL4D PPIAL4E PPIB PPID PPIL1 PPM1A PPM1H PPME1 PPP1CC PPP1R12B PPP1R14C PPP1R37 PPP2R2C PPP4R3A PPP4R3B PPP4R3C PPP5C PPP6C PPP6R1 PPP6R3 PRAG1 PRCC PRCD PRDM1 PRDM5 PRDX1 PRELP PREX1 PRG4 PRIM2 PRKAB2 PRKAG2 PRKAR1A PRKCE PRKCSH PRKD2 PRLH PRMT2 PRMT6 PRMT7 PRND PROM2 PROSER2 PRP4K PRPF18 PRPF31 PRPS2 PRPSAP1 PRRT2 PRSS23 PRSS8 PSCA PSD PSD3 PSD4 PSG11 PSG2 PSG6 PSG7 PSMA3 PSMA6 PSMB10 PSMB4 PSMB7 PSMC3 PSMC5 PSMD12 PTBP1 PTCD1 PTCHD4 PTEN PTGDR PTGES2 PTGES3 PTGFRN PTGR2 PTMA PTMS PTP4A2 PTPA PTPN1 PTPN3 PTPN9 PTPRF PTPRH PTPRK PUM1 PXDN PXDNL PYURF QTGAL R3HCC1 RAB11A RAB11FIP2 RAB15 RAB2B RAB39A RAB3D RAB3IP RAB40AL RABGAP1 RABGAP1L RABGGTA RAD1 RAD54L2 RAE1 RAF1 RAI1 RALBP1 RALGAPA2 RALY RAMP3 RAN RANGAP1 RAP1GAP2 RAP2B RAPGEF1 RAPGEF4 RAPH1 RARB RARG RASEF RASGRP1 RASL10A RASSF10 RASSF3 RASSF5 RBBP5 RBBP8NL RBM14-RBM4 RBM15 RBM17 RBM23 RBM25 RBM28 RBM33 RBM38 RBM47 RBPJ RBSN RCE1 RCOR3 REM2 RERG RESP18 RET REV1 REXO4 RFC5 RFTN1 RFX4 RFX7 RGL4 RGMA RGS2 RGS3 RGS5 RGS8 RGS9 RHBDD1 RHBDD2 RHOB RHOF RIMS3 RIN2 RINT1 RIPOR3 RMI2 RMND5B RNASE12 RNF114 RNF126 RNF130 RNF187 RNF213 RNF216 RNF223 RNF25 RNF6 ROBO2 ROCK1 RPEL1 RPH3AL RPL13 RPL15 RPL18 RPL27 RPL31 RPL37 RPL38 RPL39 RPL8 RPLP1 RPS19BP1 RPS20 RPS21 RPS26 RPS3A RPS7 RRAS RRBP1 RRP15 RRP7A RSAD1 RSBN1 RSRC1 RSRC2 RTF2 RTN4 RTTN RUMY1 RUNX1 RUNX2 RXRA RYBP S100A11 S100A14 S100PBP SACK1A SACK1D SAE1 SAMD10 SAR1B SARAF SARDH SART1 SAT1 SBNO2 SCAF11 SCAMP4 SCARA3 SCARB1 SCRN1 SCYL3 SDHAF2 SDK2 SDR42E1 SEC13 SEC14L1 SEC61B SECISBP2 SELENOK SELENOT SELENOW SEMA3C SEMA4D SENP1 SENP3 SERP1 SERPINA12 SERPINH1 SERTAD1 SET SETD1A SETD5 SF3A3 SF3B2 SF3B6 SFT2D3 SFXN1 SGIP1 SGSM2 SH2B1 SH2B2 SH2B3 SH3BP5 SHANK2 SHARPIN SHH SIAH2 SIDT1 SIGLEC15 SIGLEC16 SIK3 SIM2 SIPA1L2 SIPA1L3 SIRT4 SIRT6 SIX4 SKA3 SKIL SLC10A6 SLC12A7 SLC13A2 SLC16A7 SLC19A1 SLC1A2 SLC22A15 SLC25A10 SLC25A19 SLC25A37 SLC26A5 SLC2A10 SLC2A6 SLC2A8 SLC33A1 SLC33A2 SLC35A1 SLC35B1 SLC35B4 SLC35C1 SLC35D2 SLC35E1 SLC35E2B SLC35F4 SLC38A1 SLC39A13 SLC3A2 SLC40A1 SLC41A1 SLC43A2 SLC44A1 SLC46A2 SLC46A3 SLC47A1 SLC5A3 SLC6A6 SLC7A2 SLC7A5 SLC9A1 SLCO3A1 SLCO4A1 SLX1A SMAD5 SMAD7 SMARCA2 SMARCC2 SMARCD1 SMARCD2 SMG8 SMIM10 SMIM10L2A SMIM5 SMN2 SMPD3 SMS SMTNL2 SMURF2 SMYD2 SNAI1 SNAP23 SNAP29 SNRNP27 SNRPB2 SNRPE SNTB1 SNX1 SNX12 SNX16 SNX27 SNX3 SNX32 SNX33 SNX5 SOCS1 SOCS2 SOD1 SORBS1 SOS1 SOX3 SOX8 SP140L SPATA12 SPATA2 SPATC1 SPATC1L SPATS2L SPC24 SPDEF SPEN SPHK1 SPIN1 SPINDOC SPINK14 SPINK4 SPMIP5 SPNS1 SPO11 SPOPL SPPL2A SPR SPRED2 SPRY3 SPSB1 SPTAN1 SPTBN2 SPTSSA SPTSSB SQSTM1 SRD5A3 SREK1IP1 SRI SRL SRP68 SRRM3 SRRT SRSF1 SRSF3 SS18L1 SSBP2 SSR3 ST13 ST3GAL2 ST3GAL4 ST7L STAG2 STARD13 STAT1 STAT6 STAU1 STIP1 STK32C STK40 STMP1 STN1 STON2 STRA6 STRADA STRAP STRBP STX11 STX16 STX6 STXBP6 SUCNR1 SUGT1 SULF2 SULT1A3 SULT2B1 SUOX SUPT4H1 SUPT7L SURF4 SURF6 SUSD1 SUSD6 SVIL SWI5 SYNDIG1 SYNE2 SYNE4 SYNGAP1 SYT12 SYT7 SYT8 TAC4 TACC2 TACO1 TADA1 TAF1B TAF7 TAFA5 TARBP2 TARS2 TATDN3 TBC1D1 TBC1D13 TBC1D16 TBC1D19 TBC1D3F TBC1D3G TBKBP1 TBP TBPL1 TBX10 TBX3 TBX5 TCEA2 TCEA3 TCF20 TCF25 TCF3 TCHH TCIM TCP1 TCP11L2 TDG TDRD5 TDRD7 TEAD3 TEDC1 TENT4B TESK2 TEX13A TEX47 TFAP2C TFAP4 TFF1 TFF3 TFRC TGFA TGOLN2 THADA THAP11 THAP12 THAP3 THAP5 THEM4 THOC2 THOC7 TIAM1 TIMCC TIMM29 TIPE3 TJP3 TKFC TLCD3B TLE1 TLK2 TLR3 TLR5 TM2D3 TM4SF18 TM4SF4 TM7SF2 TMBIM4 TMC7 TMCC1 TMCO4 TMED1 TMED10 TMED3 TMED5 TMEM101 TMEM11 TMEM117 TMEM121 TMEM130 TMEM170A TMEM18 TMEM184A TMEM184C TMEM185B TMEM205 TMEM212 TMEM238L TMEM242 TMEM245 TMEM248 TMEM250 TMEM41A TMEM43 TMEM64 TMEM65 TMEM72 TMEM79 TMEM8B TMEM9 TMEM94 TMEM95 TMEM97 TMOD3 TMPRSS4 TMPRSS9 TMTC2 TNFAIP8 TNFRSF11B TNFSF8 TNPO2 TNRC18 TNS1 TNS3 TOB1 TOM1L1 TOMM20L TOP3B TOR1A TOR1AIP1 TOR1B TP53RK TP53TG3 TPBG TPBGL TPD52 TPD52L1 TPD52L2 TPK1 TPM1 TPM4 TPPP TPRG1L TPT1 TPTE TRA2B TRABD2B TRAF3 TRAK1 TRAPPC9 TRDMT1 TREH TRERF1 TRH TRIB1 TRIL TRIM16 TRIM25 TRIM33 TRIM41 TRIM67 TRIM7 TRIM71 TRIP11 TRIP12 TRIP4 TRMO TRMT112 TRMT61A TRMU TRPS1 TRPV4 TSC1 TSC22D3 TSEN15 TSEN2 TSEN54 TSFM TSHZ2 TSNARE1 TSPEAR TSPYL1 TSPYL4 TTC16 TTC23 TTC5 TTC7B TTC8 TTLL11 TTLL4 TUBA1C TUBB1 TUBB4B TUBB8 TUBGCP3 TUFM TUT1 TXNDC8 TXNIP TXNL4B TXNRD1 TYMS TYW3 TYW5 U2AF2 UBB UBC UBE2B UBE2D3 UBE2G1 UBE2H UBE2N UBE2V1 UBE2Z UBQLN1 UBR2 UCHL5 UCK1 UCKL1 UCP3 UNC5A UNCX UNK UPK3A UQCC6 UQCRC2 USH1G USP15 USP22 USP3 USP30 USP44 USP51 USP8 USP9X USPL1 UVSSA VAMP3 VAPB VARS1 VASN VAV2 VAV3 VCX3A VEZF1 VIRMA VPS13B VPS13C VPS25 VPS28 VPS37C VPS37D VPS45 VPS51 VPS9D1 VWA8 VWC2L WDPCP WDR1 WDR13 WDR24 WDR25 WDR31 WDR36 WDR38 WDR41 WDR45B WDR74 WDR89 WDR93 WFIKKN2 WNK2 WNT11 WNT3 WWC1 WWOX WWP1 XPA XPC XPO1 XRCC3 XTBD1 XXYLT1 XYLT1 YAE1 YBEY YDJC YJU2 YLPM1 YPEL2 YPEL3 YTHDC2 YWHAG YWHAZ YY1 YY1AP1 ZBED8L ZBP1 ZBTB10 ZBTB25 ZBTB26 ZBTB40 ZBTB43 ZBTB45 ZBTB7A ZBTB7B ZC3H11A ZC3H15 ZC3H6 ZC3HAV1 ZCCHC10 ZCCHC2 ZCCHC4 ZDHHC11 ZDHHC20 ZDHHC7 ZER1 ZFAND3 ZFAND6 ZFAT ZFHX3 ZFP36L1 ZFP62 ZFP64 ZFPM1 ZFTRAF1 ZG16 ZHX1 ZHX2 ZIC3 ZKSCAN2 ZKSCAN4 ZMPSTE24 ZNF10 ZNF165 ZNF219 ZNF227 ZNF280D ZNF3 ZNF311 ZNF335 ZNF337 ZNF341 ZNF391 ZNF395 ZNF408 ZNF438 ZNF461 ZNF468 ZNF473 ZNF48 ZNF484 ZNF488 ZNF512B ZNF517 ZNF536 ZNF541 ZNF572 ZNF579 ZNF580 ZNF581 ZNF600 ZNF609 ZNF629 ZNF652 ZNF668 ZNF687 ZNF747 ZNF76 ZNF761 ZNF768 ZNF770 ZNF778 ZNF783 ZNF785 ZNF787 ZNF789 ZNF790 ZNF804B ZNF83 ZNF831 ZNF839 ZNF879 ZNG1E ZNHIT1 ZSCAN22 ZSCAN25 ZSCAN9 ZWINT ZXDC
